Source: Rummagene, which extracts columns of genes from supplementary tables. Genes are given as human symbols even where the study used another organism, and not in the table's order.

Genes (8): ANK2, KCNH2, SCN5A, KCNE2, KCNJ5, CACNA1C, CALM1, KCNQ1
Column: elife-19406.nxml--Gene
Caption: CALM1, KCNE2, KCNH2 and KCNJ5 as being significantly imbalanced between low-S vs. high-S groups (**Table 3**)  Related to Figure 2. Single nucleotide polymorphisms in ANK2, SCN5A, KCNQ1, CACNA1C, CALM1, KCNE2, KCNH2 and KCNJ5 as being significantly imbalanced (p<0.05) between low-S vs. high-S groups. Anticipated minor allelic frequency (MAF) was defined using the HapMap-CEU European data. The MAF in cells from the high-S vs. low-S groups was determined once the study was unblinded. Fisher’s exact test was used to compare observed MAFs in high-S vs. low-S groups.DOI: http://dx.doi.org/10.7554/eLife.19406.013ANK2SCN5AKCNQ1CACNA1CCALM1KCNE2KCNH2KCNJ5

Paper: PMC5279943
